Gene lists read by software from the paper's tables and supplementary files (Rummagene). Names were converted to human gene symbols, whatever the organism studied; row order is not kept.

Genes (6): SIRT1, IL4, IL18, IL10, IL6, GAPDH
Column: 41598_2024_Article_76825.nxml-Table_1-Gene

Paper: PMC11528064
